Gene lists read by software from the paper's tables and supplementary files (Rummagene). Names were converted to human gene symbols, whatever the organism studied; row order is not kept.

Genes (335): AATF, ACACB, ACAD11, ACTC1, ACTR3B, ADAMTS10, ADAMTS16, ADCY1, ADHFE1, ADIPOR2, AHDC1, ALAD, ALAS1, ALDH2, ALS2CL, AMOTL1, AMPD1, AMPD3, ANGPTL4, ANO6, AQP3, ARHGAP23, ARMC12, ARMC2, ARRDC2, ASB12, ASB16, ASS1, ATP2A2, AXIN2, BCL9L, BHLHE40, BNIP3, BTG1, BTNL9, CA14, CAMK2A, CAMK2G, CARNS1, CASQ1, CASTOR2, CCDC137, CCDC28B, CCDC40, CCDC80, CCDC86, CCDC88C, CCND3, CCR8, CD276, CD320, CD93, CDC26, CDC42EP2, CDCA7, CDH15, CDH4, CDKN1A, CFAP52, CHAD, CHI3L1, CHRNE, CLSTN2, CNRIP1, CNTNAP1, CRABP2, CRY2, CRYL1, CSNK1D, CSRP2, CTSH, DDIT4L, DDO, DDX27, DGAT2, DGKD, DHDH, DHRS7B, DLG2, DMPK, DNTTIP1, DUSP15, DYRK1B, ECE1, ECE2, ECHDC3, EDEM1, EIF4EBP1, EML1, ETNPPL, FAM107A, FAM13A, FAM20A, FAM222B, FAM43B, FAM78A, FGFRL1, FLNC, FNTB, FOXO3, FOXO6, FOXS1, FTH1, FTSJ3, FURIN, FZD7, GADD45A, GADD45G, GALNT15, GAMT, GBGT1, GCAT, GDNF, GLP2R, GLRX5, GLUL, GMPR, GPATCH4, GPD1, GPI, GPRC5C, GPT2, GPX3, GRAMD1B, GREB1, GRIP2, GSTT2B, HIF3A, HMOX1, HMOX2, HPDL, HSD17B12, IER3, IGF1R, IGFBP5, IKBKG, IL6R, IPO4, IRF1, IRS1, IRX3, ITGA7, IVD, JPH2, KAT2A, KCNC4, KCNJ12, KCNJ2, KCNN1, KCNS3, KLF11, KLF9, KLHL30, KLHL33, KLHL40, KY, LGALS1, LIMCH1, LMOD2, LPIN1, LRCH4, LRP4, LRRC2, LSMEM1, MAF, MAP1LC3A, MAP1LC3B, MAP3K14, MAPK4, MAX, MB, MCM9, MCOLN1, ME2, METTL3, MFSD12, MIF4GD, MLYCD, MMP15, MTHFR, MTMR14, MUSTN1, MVB12B, MYF6, MYH7, MYH7B, MYL2, MYOD1, MYOG, MYORG, MYOZ3, NCEH1, NFIX, NMT2, NOB1, NOD2, NOL6, NOP14, NOP2, NPC1, NRAP, NSMAF, NT5C1A, NT5C3B, NUAK2, NUDT3, OLFM1, ORAI1, ORMDL3, P2RY1, P2RY2, PABPC1, PAPSS2, PC, PCDH12, PDE8B, PDK3, PDK4, PDLIM3, PDP1, PES1, PFKFB2, PFKFB3, PFKFB4, PGBD5, PGP, PITX1, PITX3, PKHD1, PLCD3, PLEKHA6, PLEKHH3, PLXDC1, PNPLA2, POLR2D, POLR3D, PPARGC1B, PPL, PPM1J, PRUNE1, PTGES3L, QSOX2, RAB3A, RAI14, RELL1, RGCC, RGMA, RIMS2, RNF122, RNF207, RPP38, RUVBL1, RXRG, S100A1, S100A13, SCARB1, SCN3B, SCPEP1, SCUBE2, SEC14L5, SEMA4D, SEMA6C, SEPSECS, SERPINH1, SFMBT1, SFRP2, SH2D4A, SLC12A2, SLC15A4, SLC25A13, SLC25A25, SLC25A29, SLC25A33, SLC25A42, SLC27A1, SLC29A2, SLC2A11, SLC2A4, SLC3A2, SLC43A2, SLC6A1, SLC7A6, SMTNL1, SMYD1, SNAI3, SOCS2, SPECC1, SPIDR, SREBF1, SSH2, ST3GAL2, ST8SIA5, STAT5A, STAT5B, STK10, STRIP2, TACC2, TBC1D17, TFAP4, TGM1, THOP1, THRB, TMEM201, TMEM236, TMEM52, TMT1B, TNNC1, TNNI1, TNNT1, TNS3, TOB1, TP53I11, TPI1, TPM3, TRIM54, TRIM63, TRIM7, TRMT1, TWF2, UBE2Q1, UBXN10, UCK2, UGP2, UNKL, UTS2R, VEGFA, WBP1L, WDR4, WDR91, XCL1, XCR1, XKR6, ZBTB16, ZNF385C, ZNF827
Column: peerj-06-4619-s005.xlsx-Sheet1-Node_ID
Caption: gene nodes. All the gene nodes and lncRNA nodes were sorted with interaction degrees (**Table S5**)  Network node interaction degree listInteraction degree and MCODE score of 391 nodes were obtained with Cytoscape 3.5.1. All nodes were ranked with interaction degree  Click here for additional data file

Genes (5): AP2B1, ATP11C, FTH1, TPI1, UBE2N
Column: peerj-06-4619-s004.xlsx-LncRNAs_and_co-expressed_genes-Pseudo_of_gene
Caption: lncRNAs (including the two lncRNAs from cluster 4) were filtered out from further analysis (**Table S4**)  Information of lncRNAs and co-expressed genesDifferentially expressed lncRNAs from Cluster 1, 2 and 3 were contained in. Cis-regulatory genes were identified with 50 k bp upstream or downstream of the lncRNAs and a Pearson correlation p-value <0.001  Click here for additional data file

Genes (546): AATF, ABAT, ABCC5, ABHD6, ACACB, ACAD11, ACTC1, ACTR3B, ADAMTS10, ADAMTS16, ADAMTS8, ADCY1, ADHFE1, ADIPOR2, ADTRP, AEN, AGL, AHCYL2, AHDC1, AK4, AKR1C3, ALAD, ALAS1, ALDH2, ALDH5A1, ALS2CL, AMOTL1, AMPD1, AMPD3, ANGPTL4, ANK2, ANO6, AOX1, APBB2, APIP, AQP3, ARHGAP23, ARHGEF9, ARL8B, ARMC12, ARMC2, ARRDC2, ART3, ARX, ASB12, ASB15, ASB16, ASS1, ATCAY, ATP2A2, AXIN2, AZIN1, B3GALNT1, B3GLCT, BACH1, BCL9L, BHLHE40, BMPR1A, BNIP3, BTG1, BTNL9, CA14, CA3, CA4, CALCOCO2, CAMK2A, CAMK2G, CAPN7, CARNMT1, CARNS1, CASQ1, CASQ2, CAST, CASTOR2, CCDC137, CCDC146, CCDC28B, CCDC40, CCDC62, CCDC80, CCDC86, CCDC88C, CCND3, CCR8, CD276, CD320, CD40, CD93, CDC26, CDC42EP2, CDC42EP3, CDCA7, CDH1, CDH15, CDH4, CDHR3, CDKN1A, CDNF, CDS1, CFAP52, CHAD, CHD7, CHI3L1, CHN2, CHRNE, CLCN4, CLSTN2, CNRIP1, CNTFR, CNTNAP1, COLGALT2, CPT1A, CRABP2, CRY2, CRYL1, CSNK1D, CSRP2, CST6, CTSH, DAPK2, DDIT4L, DDO, DDX27, DGAT2, DGKD, DHDH, DHRS7, DHRS7B, DKK2, DLG2, DMPK, DNTTIP1, DOK4, DPF3, DTX4, DUSP15, DYRK1B, EBNA1BP2, ECE1, ECE2, ECHDC3, EDEM1, EIF4EBP1, EIF4G3, EMILIN3, EML1, ENAM, ENOX2, ETNPPL, F2RL2, FABP5, FAM107A, FAM13A, FAM20A, FAM222B, FAM43B, FAM78A, FEM1C, FER1L6, FGB, FGF1, FGFRL1, FHOD3, FKBP5, FLNC, FMO2, FNTB, FOXO1, FOXO3, FOXO6, FOXS1, FREM2, FRMPD1, FRZB, FTH1, FTSJ3, FURIN, FZD7, GADD45A, GADD45G, GADL1, GALNT12, GALNT15, GALNT17, GAMT, GARIN4, GBGT1, GCAT, GDAP1, GDNF, GLP2R, GLRX5, GLUL, GMPR, GPAM, GPATCH4, GPD1, GPD2, GPI, GPRC5C, GPT, GPT2, GPX3, GRAMD1B, GREB1, GRIP2, GSTT2B, HADHB, HFE, HIF3A, HIPK2, HMOX1, HMOX2, HNRNPA1, HPDL, HSD17B12, HSDL2, HSPB3, HSPBAP1, IDH3A, IER3, IGDCC4, IGF1R, IGFBP5, IKBKG, IL6R, IPO4, IRAK2, IRF1, IRS1, IRX3, ITGA7, ITGB1BP2, ITGB6, IVD, JPH2, KAT2A, KCNC4, KCNIP2, KCNJ12, KCNJ2, KCNMB4, KCNN1, KCNS3, KIAA0753, KLF11, KLF9, KLHL27, KLHL30, KLHL31, KLHL33, KLHL34, KLHL40, KTN1, KY, LAMA2, LAMA3, LDHB, LGALS1, LIMCH1, LIN52, LIN54, LIPG, LMOD2, LPIN1, LPL, LRCH4, LRP4, LRRC2, LRRC39, LRRN1, LSMEM1, MAF, MAFB, MANEAL, MAP1LC3A, MAP1LC3B, MAP3K14, MAP3K7CL, MAPK4, MARCKSL1, MASP1, MAX, MB, MCM9, MCOLN1, ME2, MEDAG, MEOX1, METTL3, METTL6, MFSD12, MIF4GD, MKRN2OS, MLF1, MLYCD, MMP15, MOB3B, MRLN, MSS51, MTHFR, MTMR14, MUSTN1, MVB12B, MYBPHL, MYF6, MYH7, MYH7B, MYL2, MYL6B, MYLIP, MYLK3, MYO16, MYOD1, MYOG, MYORG, MYOZ2, MYOZ3, N4BP2, NAPEPLD, NCEH1, NDUFA1, NDUFAF1, NDUFS1, NFIX, NMNAT3, NMT2, NOB1, NOD2, NOL6, NOP14, NOP2, NPC1, NPNT, NRAP, NREP, NSMAF, NT5C1A, NT5C3B, NTMT2, NTN4, NUAK2, NUDT3, NUP43, OGFR, OLFM1, ORAI1, ORMDL3, OSBPL11, P2RY1, P2RY2, PABPC1, PAPSS2, PAQR9, PC, PCDH1, PCDH12, PCK1, PDE8B, PDK3, PDK4, PDLIM3, PDP1, PDPN, PES1, PFKFB2, PFKFB3, PFKFB4, PGBD5, PGK1, PGM2L1, PGP, PIGZ, PIK3R1, PIK3R3, PITX1, PITX3, PKHD1, PLCD3, PLEKHA6, PLEKHH3, PLN, PLXDC1, PNPLA2, POLR2D, POLR3D, PPARGC1B, PPL, PPM1J, PPM1K, PPP1R16B, PPP1R3B, PPP1R3C, PRKCQ, PRMT3, PROX1, PRTG, PRUNE1, PSME4, PTGDR, PTGES3L, QSOX2, RAB3A, RAI14, RAVER2, RBKS, RCAN2, REEP1, RELL1, REV3L, RFLNB, RGCC, RGMA, RIMS2, RNF115, RNF122, RNF145, RNF146, RNF149, RNF207, RORA, RPP38, RRAS2, RUVBL1, RXRG, S100A1, S100A13, SCARB1, SCD, SCN3B, SCPEP1, SCUBE2, SDHC, SEC14L5, SELENOP, SEMA4D, SEMA6C, SEPSECS, SERPINH1, SESN1, SETD7, SFMBT1, SFRP2, SH2D4A, SHISA2, SLC12A2, SLC15A4, SLC25A13, SLC25A25, SLC25A29, SLC25A30, SLC25A33, SLC25A42, SLC27A1, SLC27A6, SLC29A2, SLC2A11, SLC2A12, SLC2A4, SLC37A4, SLC39A5, SLC3A2, SLC43A1, SLC43A2, SLC4A4, SLC5A3, SLC6A1, SLC6A6, SLC7A6, SLCO2B1, SMAD3, SMPDL3A, SMTNL1, SMYD1, SNAI3, SOCS2, SORT1, SPECC1, SPIDR, SREBF1, SSH2, ST3GAL2, ST8SIA5, STAT5A, STAT5B, STBD1, STK10, STRIP2, TACC2, TBC1D17, TCAIM, TENT5C, TFAP4, TFRC, TGFBR3, TGM1, THOP1, THRB, THSD4, TIMP4, TLCD2, TLR7, TMEM201, TMEM236, TMEM52, TMT1B, TNFSF4, TNNC1, TNNI1, TNNT1, TNS3, TOB1, TP53I11, TP53INP1, TPI1, TPM3, TRIM13, TRIM54, TRIM63, TRIM7, TRMT1, TWF2, UBE2Q1, UBXN10, UBXN7, UCK2, UGP2, UNKL, USP25, USP49, UTS2R, VEGFA, VNN1, WBP1L, WDR4, WDR91, XCL1, XCR1, XKR6, XPO4, YIPF7, ZBTB16, ZFAND5, ZNF367, ZNF385C, ZNF827
Column: peerj-06-4619-s002.xlsx-DEG_analysis_result-gene_id
Caption: production group, while the remaining 318 genes were up-regulated in the lower production group (**Table S2**)  Differentially expressed genes and lncRNAsDifferential expression analysis was performed with DESeq2  Click here for additional data file

Paper: PMC5899421
